Paper: PMC12378236 (part 10 of 16)
Source: Rummagene, which extracts columns of genes from supplementary tables. Genes are given as human symbols even where the study used another organism, and not in the table's order.

Column: 41467_2025_62523_MOESM11_ESM.xlsx-Fig_8c-f_Sup_Fig_11c-g-Cluster_markers_of_iTEC_thymocyte_co-culture
Genes (1029): AAK1, AAMDC, AAMP, AARS1, ABHD4, ACADL, ACADVL, ACBD6, ACHE, ACO1, ACO2, ACYP2, ADAMTS18, ADAMTS2, ADD3, ADGRG6, AFAP1L2, AFG3L2, AGPAT3, AIF1L, AIFM1, AJUBA, AKIP1, AKR7A2, ALCAM, ALDH2, ALDH3A2, ALDH4A1, ALDH5A1, ALKAL2, ALKBH7, AMMECR1, AMOTL1, ANGPT1, ANGPT2, ANKRD11, ANKRD18A, ANKRD33B, ANXA7, AP2M1, APBB2, APLP2, APOBEC2, APP, APRT, AQP3, ARF5, ARHGAP26, ARHGAP29, ARHGAP42, ARHGAP5, ARHGEF3, ARHGEF40, ARID1B, ARL14EP, ARL2, ARL6IP5, ARL9, ARMC10, ARRB1, ARRDC2, ASB9, ASTN2, ATE1, ATG3, ATIC, ATL2, ATOX1, ATP10B, ATP11B, ATP5F1A, ATP5F1B, ATP5F1C, ATP5F1D, ATP5IF1, ATP5MC1, ATP5MC3, ATP5ME, ATP5MF, ATP5MG, ATP5MJ, ATP5MK, ATP5PB, ATP5PD, ATP5PF, ATP6AP2, ATP6V0C, ATP6V0D1, ATP6V0E2, ATP6V1C1, ATP6V1E1, AUH, AZIN1, B3GALT5, BAG1, BAHD1, BAIAP2L1, BCAS4, BCCIP, BCL9, BEND5, BHLHE40, BLVRA, BLVRB, BMP2K, BMP7, BMP8A, BOLA3, BRD1, BRI3, BTBD3, BTF3, BTG2, BTG3, BZW1, C12orf56, C12orf75, C1QTNF12, C1RL, C1S, C20orf204, C2CD4C, C7orf25, C9orf78, CACTIN, CALR, CALY, CAMK1D, CAMSAP1, CAND1, CAPN2, CAPN7, CAPSL, CARMIL1, CBX4, CBX6, CCDC150, CCDC171, CCDC186, CCDC28B, CCDC3, CCDC34, CCDC8, CCDC80, CCL2, CCL25, CCND1, CCNE1, CD164, CD1D, CD274, CD2AP, CD302, CD74, CD83, CD8A, CDC42EP5, CDH1, CDH23, CDH3, CDIPT, CDKL5, CDKN1C, CDKN2AIP, CDS1, CEBPD, CELF2, CEP78, CFAP90, CFC1, CHCHD10, CHD6, CHRM4, CHST3, CILP, CIMAP1B, CISD1, CKAP2, CLCN4, CLEC1A, CLEC2L, CLIC4, CLIC6, CLK1, CLN8, CLPX, CLSTN1, CLSTN3, CLTA, CLTB, CLTC, CMBL, CNOT12, CNTFR, COA3, COA5, COL11A2, COL17A1, COL19A1, COL27A1, COL4A1, COL4A2, COL4A5, COL6A1, COL6A2, COL8A2, COMMD3, COMMD8, COPE, COQ9, COX14, COX19, COX4I1, COX5A, COX5B, COX6A1, COX6B1, COX6C, COX7B, COX8A, CPNE1, CPNE4, CREG1, CREM, CRYL1, CRYZ, CSNK1A1, CST3, CSTB, CTNNAL1, CTSL, CTSV, CUEDC1, CUX1, CXCL12, CXXC5, CYC1, CYP1B1, CYP26B1, CYP27A1, DACT1, DACT2, DBP, DCAF8, DDR1, DDT, DEGS1, DENND2B, DGCR6L, DGKZ, DGLUCY, DHRS1, DHRS4, DIAPH2, DIP2B, DIPK1A, DKK3, DLD, DLK1, DLL4, DMRT2, DNAJB1, DNAJB6, DNAJC1, DNAJC21, DNASE2, DNPH1, DOCK10, DRAP1, DRC11, DSEL, DSG2, DSP, DUSP11, DUSP14, DUSP2, DYNLT2B, DYSF, ECH1, ECHDC1, ECHDC2, ECHS1, ECI1, EDF1, EFNA1, EFNB2, EFR3A, EGFR, EGR1, EIF1AX, EIF2AK4, EIF3D, EIF3K, EIF3M, ELFN1, ELOA, EMD, EMILIN2, ENAH, ENDOG, ENOSF1, ENPEP, ENTREP1, EPHA1, EPHX1, EPN3, ETFB, ETNK1, ETS2, EVA1A, EYA4, FABP5, FADD, FAHD1, FAIM, FAM107A, FAM120AOS, FAM161A, FAM162A, FAM163A, FAM217B, FAM50A, FAS, FASTK, FBLN7, FBXO2, FBXO42, FBXO6, FBXO9, FBXW5, FBXW7, FERMT1, FGF11, FKBP1A, FKBP8, FLNB, FLOT1, FLVCR1, FLYWCH1, FLYWCH2, FOS, FOXC1, FOXK1, FOXN1, FOXN3, FOXO1, FOXP1, FRMD1, FRMD4A, FTH1, FUCA1, FZD6, FZD9, GAA, GABRA1, GABRB2, GADD45B, GALNT11, GALNT2, GALNT9, GAMT, GARIN5A, GAS6, GCHFR, GCSAM, GCSH, GGA1, GGA2, GGT5, GINS2, GJA1, GMDS, GNA13, GNG11, GOLM1, GPATCH1, GPC4, GPCPD1, GPER1, GPHN, GPLD1, GPR35, GPRC5C, GRAMD2B, GRTP1, GSDMD, GTPBP8, GUCY2F, HADH, HAGH, HCFC1R1, HDAC11, HDAC4, HERPUD1, HES3, HHATL, HIBADH, HIBCH, HIC1, HIF1A, HIGD2A, HIPK3, HIVEP1, HIVEP2, HLA-DQA1, HLA-DQB1, HLA-DQB2, HLA-DRA, HLA-DRB1, HLA-DRB5, HLTF, HMCES, HMG20B, HOMER3, HOMEZ, HOOK2, HPGD, HS6ST2, HSD17B1, HSD17B14, HSD17B8, HSDL2, HSPA12A, HSPA4L, HSPA5, HSPB8, HSPE1, HTRA2, ICMT, IDI1, IER2, IFI27, IFI27L1, IFI27L2, IFI30, IFNGR1, IGDCC3, IGSF3, IKBIP, IL13RA1, IL27RA, IL6ST, IMP3, INPP1, INPP4A, IQGAP2, IQSEC3, IRF2, IRF2BP2, IRF6, IRS1, IRS4, IRX3, ISCA2, ISYNA1, ITM2B, ITSN2, JAK1, JCAD, JPT2, JUNB, JUP, KANSL1L, KBTBD11, KBTBD2, KCNC3, KCNIP3, KCNJ5, KCNQ4, KCTD1, KDF1, KDM4B, KGD4, KIAA1217, KIAA1549, KIF12, KIF1C, KIF26B, KLC3, KLF10, KLF3, KLHDC8B, KLK8, KNDC1, KREMEN2, KRT8, KTN1, LAD1, LAGE3, LAMA5, LAMB1, LAMC1, LAMP1, LAMP2, LAMTOR1, LARGE2, LARP1, LEPR, LGALS3, LHFPL2, LIMA1, LIMCH1, LITAF, LNPK, LONP2, LPIN1, LRRC1, LRRC28, LRRN3, LSM1, LSM2, LSS, LTBP3, LUZP1, LY75, LYPLA2, M6PR, MAD1L1, MAF, MAP3K2, MAP7D2, MAPK4, MAST4, MBNL2, MCM4, MCRIP2, MDH1, MDK, ME1, MED11, MED21, MED25, MED27, METTL26, METTL9, MFSD12, MGMT, MICOS13, MINK1, MISP3, MLXIP, MMP24OS, MOCS2, MOV10, MPC1, MPC2, MPHOSPH8, MPV17, MROH1, MRPL14, MRPL27, MRPL32, MRPL36, MRPL41, MRPL57, MSRB2, MT-ATP6, MT-ATP8, MT-CO3, MT-CYB, MT-ND1, MT-ND4, MT-ND4L, MT-ND5, MTHFR, MTHFS, MTSS2, MTUS1, MVB12A, MXD4, MXRA7, MYCN, MYO10, MYO1C, N4BP2L1, NACA, NAGA, NAGK, NAMPT, NCDN, NCKAP1, NCOA4, NCOR2, NDRG2, NDUFA1, NDUFA3, NDUFA6, NDUFB1, NDUFB2, NDUFB5, NDUFB6, NDUFC1, NDUFS7, NDUFS8, NDUFV1, NDUFV3, NEDD4L, NEDD8, NEK7, NEO1, NEU3, NEURL2, NFAT5, NFE2L2, NFE2L3, NFIA, NFKB1, NFKB2, NFKBIA, NFKBID, NFRKB, NFU1, NHERF2, NHS, NINJ1, NIPA1, NISCH, NKAIN4, NOTCH3, NOTO, NOXA1, NPNT, NPPC, NPTX1, NR3C1, NRIP1, NSFL1C, NSMAF, NSUN5, NTF4, NTPCR, NUP188, NUP210, NUP214, NUPR1, NXN, OAT, OLFM3, ORC4, OXA1L, OXCT1, OXR1, PACSIN2, PACSIN3, PAF1, PAFAH1B1, PAGR1, PAK1, PALMD, PALS1, PAPLN, PARD6B, PASK, PATJ, PAX1, PAX9, PCMTD1, PCSK6, PCYT1A, PDCD4, PDE6B, PDE6D, PDGFA, PDHA1, PDLIM1, PDLIM7, PDXK, PDZD2, PEDS1, PELI1, PEMT, PHF10, PHKB, PHLDA3, PHYHD1, PIAS1, PIAS2, PIK3IP1, PIK3R1, PIK3R2, PINK1, PIP4K2A, PITHD1, PITRM1, PKP3, PKP4, PLA2G12A, PLA2G4F, PLAAT4, PLCD1, PLCE1, PLD2, PLD3, PLEK2, PLEKHA1, PLEKHD1, PLEKHF2, PLEKHH3, PLGRKT, PLIN2, PLOD2, PLP1, PLPP2, PLPP3, PLS3, PLTP, PLXDC1, PMAIP1, PMVK, PNCK, PNKD, PNMA8A, PNMA8B, PNRC2, POLDIP2, PPFIA1, PPIC, PPM1A, PPP1R2, PPP1R7, PRAP1, PRDX2, PRDX5, PRH1, PRKCZ, PRKX, PRNP, PRPS2, PRR14, PRRG4, PRSS16, PRSS23, PRSS8, PRXL2A, PSAP, PSAT1, PSIP1, PSMA2, PSMA3, PSMB1, PSMB11, PSMB4, PSMB5, PSMB6, PSMD10, PSMD8, PSMD9, PTCHD1, PTOV1, PTPN1, PTPN13, PTPRF, PTRH1, PXK, PXN, QPRT, QSER1, RAB22A, RAB24, RAB25, RAB3IL1, RAB42, RAB6D, RASAL2, RASEF, RASSF4, RB1, RBBP7, RBBP8, RBBP9, RBFA, RBMS3, RBPMS, RCL1, RCOR1, RCOR3, REL, RELB, REPS2, REST, RETREG2, REX1BD, RFLNA, RGS12, RGS14, RGS9, RHOQ, RHPN2, RILPL1, RIMOC1, RIPOR3, RNF157, RNF207, ROMO1, ROR1, ROR2, RPL11, RPL3, RPL31, RPL5, RPLP1, RPS15A, RPS24, RPS6KA3, RPS7, RPTOR, RRAGD, RREB1, RRP15, RSAD1, RTBDN, RTL9, RTN4RL2, RUBCNL, RWDD1, RWDD3, S100A14, SAP18, SAT1, SAT2, SBDS, SCAF11, SCN4B, SCO2, SCX, SDHD, SEC14L1, SEM1, SEMA4B, SERPINF1, SESN2, SESN3, SETX, SF3B4, SF3B6, SH3BP1, SH3BP5, SH3PXD2B, SH3RF3, SHD, SHISA2, SHISA5, SHROOM2, SHROOM3, SKIC8, SLC10A3, SLC15A1, SLC17A8, SLC20A2, SLC22A23, SLC25A1, SLC25A5, SLC2A4RG, SLC36A1, SLC38A1, SLC38A2, SLC39A2, SLC44A3, SLC46A1, SLC46A2, SLC66A2, SLC6A8, SLCO2A1, SLCO5A1, SLIT3, SMAD3, SMDT1, SMG6, SMIM1, SMPDL3A, SNCA, SND1, SNN, SNORC, SNW1, SNX1, SNX2, SNX29, SNX3, SOBP, SOD3, SORBS2, SORCS2, SOX18, SPAG7, SPATS2, SPATS2L, SPEN, SPHK1, SPIDR, SPINT2, SPOCK1, SPOCK2, SPRED2, SPX, SQSTM1, SREBF1, SRGAP3, ST13, ST8SIA2, STAP2, STARD10, STARD9, STAT6, STEAP2, SUB1, SUDS3, SUGT1, SUSD6, SWAP70, SYK, SYNDIG1, SYNE1, SYNE4, SYNGR2, SYNM, SYTL1, TAP2, TBATA, TBC1D14, TBC1D2B, TBC1D5, TBCD, TCEA2, TCF25, TCF7L1, TCTA, TECR, TFPI2, TGFBR3, THY1, TIMMDC1, TJP2, TLE3, TLK1, TLN2, TM7SF2, TM7SF3, TMEM11, TMEM131, TMEM131L, TMEM191B, TMEM192, TMEM26, TMEM265, TMEM63B, TNS1, TOM1L2, TOMM34, TOMM7, TP53AIP1, TP53I3, TP63, TPBG, TPD52L1, TRAF3, TRAP1, TRAPPC12, TRAPPC2L, TRAPPC3, TRIB1, TRIOBP, TRIP10, TRIP11, TRIP6, TRMT112, TSC2, TSC22D1, TSPYL1, TTYH2, TXLNB, TXN2, TYMP, UBA7, UBAC1, UBC, UBE2E2, UBTD2, UBTF, UBXN2A, UNC119, UNC50, UNG, UQCR10, UQCRB, UQCRC1, UQCRC2, UQCRH, UROS, USF3, USP20, USP46, UST, UTF1, UTRN, VAMP8, VAPA, VASH2, VAV3, VDAC2, VPS35, VPS37B, VWA3B, VWCE, WARS1, WASF2, WBP1L, WDR1, WDR25, WDR59, WIPI2, WNK2, WWC3, XPOT, YES1, YPEL5, ZBED2, ZBTB38, ZFAND2B, ZFP36, ZFP36L1, ZFYVE21, ZNF580, ZNF608, ZNF655, ZNF703, ZNF750, ZNRF1, ZWINT

Column: 41467_2025_62523_MOESM11_ESM.xlsx-Fig_8c-f_Sup_Fig_11c-g-Unnamed_3
Genes (617): AAK1, ABLIM1, ACBD6, ACKR3, ACOT7, ACTN1, ACTN4, ADAM23, ADAMTS16, ADAMTSL3, ADSS2, AFAP1L2, AKIRIN2, AKR7A2, ALDH1B1, ALDH2, ALDH4A1, ALDH7A1, AMOT, AMOTL1, ANK3, ANKRD11, ANKRD18A, ANKRD6, ANLN, ANXA4, AP2S1, APBB2, APLP2, APOE, APP, AQP3, ARF5, ARHGAP1, ARHGAP42, ARID5B, ARL2, ARL6IP6, ARPC2, ASF1B, ASPM, ASTN2, ATAD2, ATAD5, ATF3, ATG3, AZIN1, BCAM, BCAS4, BCL11A, BEND5, BHLHE40, BIRC5, BLOC1S2, BLVRB, BMP7, BRCA1, BRCA2, BTG2, C1GALT1, C1QTNF12, C21orf91, CACNB4, CAMK1D, CAPN1, CAT, CCDC14, CCDC3, CCDC34, CCDC8, CCDC80, CCL19, CCL2, CCL21, CCN1, CCNB1, CCNB2, CCND1, CCND2, CCNE1, CD59, CDC20, CDC42EP4, CDC45, CDCA3, CDCA4, CDCA7L, CDH1, CDH3, CDK1, CDKN1C, CDKN3, CDT1, CEBPD, CENPF, CENPH, CENPK, CENPM, CENPS, CENPU, CENPW, CEP55, CGNL1, CH25H, CHRAC1, CHRDL1, CHST14, CKAP2, CKAP2L, CKS1B, CKS2, CLCN4, CLSPN, CLTA, CLTB, CNKSR2, CNN2, CNOT12, CNTFR, CNTN5, CNTNAP2, COL17A1, COL18A1, COL27A1, COL2A1, COL4A1, COL4A2, COL4A5, COL4A6, COL8A2, COL9A1, COL9A3, COPZ2, CORO2A, CRABP2, CREG1, CROCC, CRYZ, CSE1L, CSRP2, CTBP2, CTNNAL1, CTNNB1, CTNNBIP1, CTSH, CTSV, CUEDC1, CXXC5, CYP1B1, DACT2, DBP, DCP2, DDR1, DDT, DEGS1, DEK, DGKZ, DGLUCY, DHFR, DHRS1, DIAPH3, DKK3, DLGAP5, DLK2, DMKN, DMRT2, DNAJB1, DNAJC9, DSEL, DSG2, DSP, DST, DTL, DUSP14, DUSP2, DUSP22, DUSP9, DUT, EFEMP1, EFEMP2, EGFR, EGR1, EGR2, EMP1, ENSA, ENTREP1, EPHA1, EPN3, ERRFI1, ESCO2, ETHE1, ETS2, EVA1A, EYA4, F11R, FAM111A, FAM161A, FANCI, FAT1, FAT2, FBXO17, FBXO2, FERMT1, FGF11, FGFR2, FHL2, FLOT1, FLOT2, FLRT3, FN1, FOS, FOSB, FOXC1, FOXO1, FOXP1, FRMD4B, FRZB, FTH1, FZD6, GADD45B, GALNT11, GALT, GAMT, GAS6, GCNT1, GGA2, GINS2, GIPC1, GJA1, GJB2, GLCCI1, GLI3, GLO1, GMDS, GMNN, GNA13, GNPDA1, GPC1, GPC6, GPCPD1, GPX4, GRN, GSDMD, GSS, H1-4, H2AX, H2AZ1, H4C3, HCFC1R1, HDGFL3, HELLS, HIC1, HIF1A, HIGD2A, HIRIP3, HLA-DQA1, HLA-DQB1, HMGB1, HMGB2, HMGN2, HOMER3, HOOK2, HPGD, HS6ST2, HSD17B14, HSD17B8, HSPA1B, HSPB1, HSPB8, HSPG2, HTRA1, ID1, IER2, IER3, IFI27L2, IFNGR1, IGFBP2, IGFBP4, IGFBP5, IGFN1, IKBIP, IL1RAP, IL27RA, IL31RA, IL32, IL34, IMPDH2, INPP1, IRF6, IRS4, ISL1, ISOC1, ISYNA1, ITGA2, ITGA6, ITGB4, ITGB5, ITM2B, JAG2, JUN, JUNB, KCNJ15, KCTD1, KIAA1217, KIF13A, KIF20A, KIF22, KIF23, KIFC1, KLF10, KLF5, KLHL13, KLK8, KREMEN2, KRT13, KRT15, KRT17, KRT19, KRT5, KRT6A, LAMA3, LAMA5, LAMB3, LAMC1, LAMC2, LAMP1, LAPTM4B, LGR4, LIG1, LIMA1, LMNB2, LMO2, LOXL4, LPIN1, LRIG3, LUZP1, LYPLA2, MAD2L1, MAF, MALT1, MAML2, MAP3K2, MAP3K4, MAP4, MAST4, MBNL2, MCC, MCM10, MCM2, MCM3, MCM4, MCM5, MCM6, MCM7, ME1, MED21, MFAP2, MFGE8, MGMT, MID1, MIMS2, MIS18BP1, MKI67, MND1, MORC4, MPPED1, MPZL2, MSRB2, MT-ND6, MT1X, MTSS1, MTUS1, MXRA7, MYBL2, MYBPC2, MYH9, MYL12B, MYL7, MYO1D, NASP, NCKAP1, NCOR2, NCS1, NDN, NENF, NETO2, NFAT5, NFE2L1, NFE2L3, NFKB1, NFKB2, NFKBIA, NINJ1, NKAIN4, NPNT, NR3C1, NR4A1, NRIP1, NRP2, NTF4, NTPCR, NUAK1, NUCLEOLIN, NUDT1, NUP160, NUPR1, NUSAP1, OLFML2A, ORAI3, ORC6, OSBPL1A, OSBPL9, P3H2, PAWR, PAX9, PBK, PCBD1, PCDH19, PCLAF, PCNA, PDCD4, PDE7A, PDGFA, PDLIM1, PDLIM4, PDLIM7, PDPN, PDXK, PDZD2, PERP, PGAM1, PHGDH, PHLDA3, PIAS1, PIK3R1, PIK3R2, PITHD1, PKDCC, PKMYT1, PKP3, PLCB1, PLD3, PLEKHA1, PLEKHD1, PLK1, PLK2, PLPP3, PLS3, PLSCR3, PLTP, PMVK, POLR2A, PPIA, PPIH, PPP1R15A, PRKCZ, PRKDC, PRMT2, PROC, PRRG4, PRSS35, PSAT1, PSMA2, PSMD11, PTPN1, PTPN13, PTPRF, PTTG1, PXN, PYURF, RAB4A, RABGAP1, RABGGTA, RAD21, RAI2, RAP2B, RASSF2, RB1, RBBP8, RBMS3, RBPMS, RCC1L, RELB, REX1BD, RGS9, RHOB, RHOD, RIPK4, RMDN2, RPA3, RPLP1, RPS29, RPS6KA3, RPS6KA5, RRAGD, RRM1, RRM2, S100A10, S100A11, S100A14, S100A16, S100A2, SACK1B, SAE1, SAMD5, SAT1, SCUBE1, SDC1, SDHD, SEM1, SEMA3F, SEMA4B, SEPTIN10, SERINC2, SERPINB7, SESN3, SH3BP1, SHMT1, SIVA1, SIX2, SKA2, SLBP, SLC2A4RG, SLC35G2, SLC38A1, SLC38A2, SLC38A4, SLC4A4, SLCO2A1, SMARCA2, SMC2, SMC4, SMS, SMYD2, SNCA, SND1, SNTB2, SNX5, SOBP, SOCS3, SOD3, SORCS2, SOX18, SPAG7, SPATA20, SPATS2L, SPIDR, SPOCK2, SREBF1, SRGAP3, SSB, ST6GALNAC2, STAT6, STING1, STK26, STON2, STOX1, STOX2, SUSD5, SYK, SYNPO2, SYTL1, TAX1BP3, TBL1XR1, TCF7L1, TFPI2, TGFBI, TGFBR2, TGIF1, THY1, TK1, TLE2, TM7SF3, TMEM106C, TMEM131, TMEM150C, TMEM160, TMEM205, TMEM54, TMEM9, TMPO, TMTC1, TNFRSF12A, TNFRSF21, TOP2A, TP63, TPD52L1, TRIOBP, TRIP6, TRMT112, TSC22D1, TYMS, UBAC1, UBE2C, UBE2E2, UBE4B, UNG, UQCC2, UQCRC1, USP1, VAV3, VEGFB, WASF1, WASF2, WDR1, YBX3, ZBED2, ZBTB38, ZBTB44, ZFP36, ZFP36L1, ZFP36L2, ZFYVE21, ZNF655, ZNF714, ZWINT, ZYX

Column: 41467_2025_62523_MOESM11_ESM.xlsx-Fig_8c-f_Sup_Fig_11c-g-Unnamed_6
Genes (661): ABHD11, ABHD12, ABO, ACAN, ACSL1, ACTN4, ADCY5, ADD3, ADGRF1, ADGRG1, ADI1, AGR2, AGTRAP, AHNAK, AIMP2, ALCAM, ALDH3B2, ALDOA, AMOT, ANK3, ANP32A, ANXA1, ANXA11, ANXA2, ANXA3, ANXA7, AP1G2, AP1M2, APOBEC3B, APOBEC3C, AQP3, ARF6, ARHGAP29, ARHGAP8, ARL4A, ARPC1B, ARPC3, ARRDC1, ARSD, ASAH1, ASS1, ATF3, ATIC, ATL2, ATOX1, B3GNT2, B3GNT3, B4GALT1, BACE2, BCAM, BCAP31, BCL3, BCL6, BICDL2, BID, BLNK, BLVRB, BMP2K, BMP3, BNIPL, BSG, BSPRY, BTC, C17orf58, C19orf33, CALB2, CALM2, CALML3, CAPG, CAPN1, CAPN2, CAPNS1, CAPS, CAST, CBLC, CBX6, CCDC124, CCDC160, CCDC3, CCDC51, CCL19, CCND1, CCNG2, CCNO, CD36, CD46, CD55, CD9, CDA, CDC42SE1, CDH1, CDH26, CDKN1A, CDS1, CEBPA, CEBPB, CELSR1, CERCAM, CERS4, CFB, CFD, CGN, CH25H, CHCHD5, CHMP4A, CHMP4C, CIB1, CITED4, CLDN23, CLDN3, CLDN4, CLDN6, CLDN7, CLDN9, CLIC1, CLIC3, CLIC6, CLINT1, CLU, CMTM8, CNFN, CNOT12, COL18A1, COMT, COMTD1, COX6A1, CPEB2, CPNE2, CPZ, CRABP2, CRB3, CREB3L2, CRHR1, CRIP1, CRYAB, CRYL1, CST3, CTBP2, CTNND1, CTSD, CWH43, CXCL16, CXCL17, CXXC5, CYB561, CYB5A, CYB5R2, CYSTM1, DBNDD1, DBNDD2, DCAF11, DCDC2, DDIT4, DDRGK1, DEFB1, DHRS1, DHRS2, DHRS4, DMKN, DOCK3, DSC2, DSG2, DSP, DTNA, DUSP16, ECE1, ECHDC2, EFNA1, EFNB2, EGR1, EHF, EIF1, EIF6, ELF1, ELF3, ELF5, EML3, EMP1, EMP2, ENDOD1, ENPEP, EPCAM, EPGN, EPN3, EPS8L1, EPS8L2, ERBB2, ERBB3, ERGIC3, ERMP1, ERP27, ERP29, ESRP1, ESRP2, ETHE1, EVPL, EZR, F11R, FAAH, FAIM, FAM124A, FAM20A, FAM217B, FAM3D, FAT2, FBXO34, FGF12, FLRT3, FRK, FTH1, GABRA1, GALK1, GALNT17, GALNT3, GBP1, GBP2, GBP5, GBP6, GCLM, GDPD3, GGCT, GGT6, GIPC1, GJB2, GJB6, GLTP, GNB2, GNG4, GOLM1, GPR37, GPRC5A, GPX4, GRB7, GREP1, GRHL1, GRHL2, GRHL3, GRHPR, GRTP1, GSN, GSTP1, GSTT2B, H2AJ, HAPLN3, HCAR2, HDHD3, HEBP1, HEBP2, HES1, HES4, HINT1, HLA-C, HLA-DMA, HLA-DRA, HLA-DRB1, HMGA1, HMGN3, HOMER2, HOOK2, HOPX, HPGD, HS3ST1, HSBP1L1, HSPA1B, HSPA2, HSPB1, HSPB8, ID2, ID4, IDH2, IER2, IGFL2, IGSF9, IKZF2, IL32, INAVA, INPP1, IQGAP1, IQGAP2, IRF6, ISYNA1, ITGA6, ITM2B, ITM2C, ITPR3, ITPRID2, JAG1, JUP, KCNN1, KDF1, KDM7A, KIF26B, KIFAP3, KLC3, KLF3, KLF4, KLF5, KLF6, KLK10, KLK11, KLK8, KRT13, KRT17, KRT18, KRT19, KRT4, KRT5, KRT6A, KRT7, KRT8, KRT80, LAD1, LAMA5, LAMB2, LAMP1, LAPTM4B, LARP6, LCN2, LDAF1, LDOC1, LEPROT, LGALS14, LGALS3, LIMCH1, LITAF, LLGL2, LMAN2, LMBRD1, LMNA, LMO4, LMO7, LMTK3, LRATD1, LRP10, LRRC1, LRRC8A, LSR, LYPD3, LYPD6B, MACC1, MACIR, MAL, MAL2, MALL, MAP3K1, MAPK3, MARVELD3, MB, MBP, MCUR1, ME1, MESP1, METRNL, METTL9, MFGE8, MGST1, MGST2, MICALL1, MIEN1, MIF, MIF4GD, MISP, MPZL2, MUC15, MUC16, MUC20, MUC4, MVB12A, MYCN, MYH14, MYH9, MYL12B, MYL5, MYL6, MYO10, MYO1E, MYO5B, N4BP3, NAALADL2, NAGK, NAV2, NBEAL2, NCOA7, NDRG1, NDRG2, NDUFB9, NDUFC1, NDUFC2, NECTIN2, NECTIN4, NFE2L1, NFIL3, NFKBIA, NHERF1, NHERF2, NHSL3, NIBAN2, NMB, NOAZFP, NOTCH3, NOXA1, NPC2, NQO1, NR2F6, NRP1, NT5DC2, NTPCR, NUDT8, NYNRIN, OCLN, ODF2L, OLFML2A, OPTN, OSTF1, PALMD, PARD6B, PATJ, PAX1, PAX9, PCBD1, PCDHA12, PCK2, PDCD4, PDXK, PELI1, PERP, PGAP2, PGLS, PHLDB3, PHYHD1, PIK3R1, PITPNM3, PKP3, PLD1, PLEC, PLEKHG1, PLK2, PLP2, PLXDC2, PLXNA2, PLXNB2, PMAIP1, PNKD, POLD4, POMC, PON2, PPDPF, PPFIBP1, PPIC, PPL, PPP1CB, PPP1R13L, PPP1R1C, PPP1R3B, PRAP1, PRB3, PRDX3, PRDX4, PRDX5, PRKCI, PROM2, PRPS2, PRR15L, PRSS12, PRSS22, PRSS23, PRSS36, PRSS8, PSD4, PSME1, PTN, PTPRF, PXDNL, RAB10, RAB11A, RAB11FIP1, RAB14, RAB24, RAB25, RAB38, RAB9A, RALA, RASAL2, RASSF2, RASSF7, RBM47, RCC2, RECQL5, REEP5, REXO2, RGL2, RHBDF1, RHOC, RHOV, RND3, RNF149, RNF213, RNPEP, RPL12, RPL22L1, RPL31, RPL35, RPL36, RPL38, RPL41, RPL7A, RPL8, RPS18, RTN4, RXRA, S100A10, S100A11, S100A14, S100A16, S100A2, S100A8, S100A9, SAMD5, SAT1, SCAMP2, SCARA3, SCD5, SCEL, SDC1, SDC4, SEL1L3, SEMA3C, SEMA3F, SEPTIN8, SERBP1, SERPINB2, SERPINB7, SFN, SFT2D1, SFXN4, SGMS1, SGPL1, SGPP2, SH2D3A, SH3BP5, SH3GLB2, SH3KBP1, SH3YL1, SHISA2, SHMT1, SIAH2, SIPA1L2, SLC10A3, SLC16A11, SLC16A3, SLC25A39, SLC34A2, SLC39A2, SLC44A2, SLC67A1, SLC75A1, SLC9A2, SLCO3A1, SLPI, SMAGP, SMIM22, SMIM5, SMTNL2, SORBS2, SORL1, SORT1, SPINT1, SPINT2, SPTBN2, SSX1, ST14, STAP2, STAT1, STT3B, STXBP2, STXBP6, SULT1A1, SULT1A2, SYNGR2, SYPL1, SYTL1, TAC1, TAC3, TACSTD2, TAGLN2, TALDO1, TATDN1, TAX1BP1, TCEA3, TEAD1, TECR, TINCR, TJP2, TJP3, TM4SF1, TMBIM6, TMC4, TMED3, TMEM141, TMEM179B, TMEM205, TMEM238, TMEM265, TMEM37, TMEM40, TMEM54, TMEM79, TMPRSS4, TMTC4, TNFRSF12A, TNFSF15, TNIK, TNNC1, TNNT1, TNNT2, TNNT3, TPD52, TRADD, TRAF4, TRAPPC6A, TRIM16, TRIM29, TSC22D4, TSPAN1, TSPAN12, TSPAN14, TSTD1, TTC23, TUSC3, TXN, UBL3, UNC13B, UNC5C, UNC5D, UPK1B, UPK2, UPK3BL1, UPK3BL2, URI1, USP54, VAC14, VAMP8, VANGL1, VAT1, VDAC1, VGLL1, VPS37B, VSIR, WASHC3, WDSUB1, WFDC2, WHRN, WNT4, XBP1, XPNPEP1, YBX3, YPEL3, ZBTB4, ZDHHC12, ZNF467, ZNF750

Column: 41467_2025_62523_MOESM11_ESM.xlsx-Fig_8c-f_Sup_Fig_11c-g-Unnamed_9
Genes (656): ABCA12, ABHD11, ABO, ABRACL, ACADVL, ACAN, ACOT13, ACSF2, ACSM3, ADAMTS18, ADD3, ADGRF1, ADGRG1, ADGRG2, AFAP1L1, AFDN, AGR2, AGRN, AIG1, AIMP2, ALCAM, ALDH3B2, ALDOA, AMER2, ANK3, ANXA2, AP1M2, APOL4, APP, AQP3, ARHGAP26, ARHGAP8, ARHGEF19, ARL6IP5, ARL9, ARRDC1, ARSD, ASAH1, ATIC, ATL2, ATOX1, ATP10B, ATP2C1, ATP6AP2, ATP6V1G1, ATP8A2, AUTS2, BCAM, BCAP31, BCR, BDH2, BLVRA, BMP2K, BMP3, BSG, BSPRY, C11orf52, CA10, CADM1, CALB2, CALML3, CALML4, CALML5, CALY, CAMK1D, CANX, CAPN1, CAPN2, CARMIL1, CBLC, CCDC160, CCDC171, CCDC3, CCDC74B, CCDC88C, CCL19, CCL25, CCNG2, CCNO, CCT5, CD81, CD8A, CD9, CDA, CDC42EP4, CDH1, CDH2, CDH26, CDKL5, CDKN1A, CDS1, CEBPB, CELF2, CELSR1, CERS4, CETN3, CFAP36, CFD, CGN, CHL1, CHLSN, CIB1, CITED4, CLDN3, CLDN4, CLDN6, CLDN7, CLIC1, CLIC6, CLINT1, CMBL, CMTM8, CNDP2, CNFN, CNOT12, COL18A1, COMT, CPNE2, CPNE4, CRABP2, CRACDL, CREB5, CRIP1, CRIP2, CRYAB, CRYL1, CTNNA1, CTXN1, CUX1, CWH43, CXCL1, CXXC5, CYB5A, CYBA, CYFIP1, CYGB, CYSTM1, DAB1, DACT1, DBNDD2, DCAF11, DCDC2, DDAH2, DDIT4, DEGS2, DHRS2, DHRS4, DIAPH2, DLG1, DLGAP1, DMRT2, DMRT3, DOK6, DRC11, DSC2, DSG2, DSP, DTNA, DYNC2I2, ECE1, ECHS1, ECI1, EFNA1, EFNB2, EGR1, EGR3, EHF, EIF3M, ELF3, ELF5, EMP2, ENTPD2, EPCAM, EPHA4, EPHX1, EPN3, ERBB3, ERGIC3, ERMP1, ERP27, ERP29, ESPN, ESRP1, ETNK1, ETV6, EVL, F11R, FAABTP, FAAH, FAM107A, FAM124A, FAM217B, FAM81A, FBL, FBRSL1, FBXL4, FBXO2, FHDC1, FLRT3, FREM2, FRY, FTH1, FTO, FUS, FUT8, FXYD1, GALNT17, GALNT3, GALNT6, GALNT9, GAS1, GBP2, GBP5, GBP6, GGH, GGT6, GJB2, GJB6, GLRX, GLTP, GOLM1, GPC1, GPC4, GPR157, GPX4, GREP1, GRHL2, GRHL3, GRTP1, GSTP1, GTF2IRD1, GXYLT2, H3-3A, H3-3B, HAPLN3, HDHD3, HEBP2, HES1, HES4, HEY1, HHATL, HINT1, HIPK2, HLA-DMA, HLA-DQA1, HLA-DQB1, HLA-DRA, HMGN3, HOMER2, HOOK1, HOOK2, HOPX, HPGD, HS3ST1, HSPA12A, HSPA2, HSPB8, HUNK, HUWE1, ID1, ID2, ID4, IER2, IFI44L, IFT22, IGFBP5, IGSF9, IL1B, INSYN2A, IPO5, IQGAP2, IRF2BPL, IRS4, IRX3, IRX5, ITGA6, ITM2B, ITM2C, JPT2, JUP, KBTBD11, KCNN1, KCTD14, KDM3B, KDM4B, KHDRBS3, KIAA0319, KIAA0319L, KIAA1217, KIAA1549, KIF26B, KLC3, KLF3, KLF4, KLF5, KLHL1, KLHL14, KLK10, KLK11, KLK12, KLK8, KRT18, KRT19, KRT5, KRT7, KRT8, KRT85, KTN1, LAMA5, LAMB2, LAMP1, LAPTM4B, LCN12, LDAF1, LDOC1, LGALS14, LGALS3, LIMCH1, LITAF, LLGL2, LMO4, LRATD1, LRRC75B, LRRN3, LSR, LYPD6, LYPD6B, MACIR, MAL2, MALL, MAP3K20, MARCHF6, MARCKSL1, MARVELD3, MAZ, MB, MCCC2, MCUR1, MDK, MESP1, METRNL, MGAT4B, MGST1, MGST2, MISP, MKNK2, MLF1, MLLT1, MPZL2, MROH1, MSI2, MTHFD2L, MUC15, MYH14, MYO10, MYO1E, MYO5B, NAALADL2, NBPF20, NDRG1, NDUFB2, NDUFC1, NDUFC2, NECTIN2, NECTIN4, NEO1, NET1, NFE2L1, NHERF1, NHERF2, NHSL3, NKAIN3, NMB, NOTCH3, NOXA1, NPC2, NPTX1, NPY, NR2F6, NRCAM, NRXN1, NT5DC2, NTHL1, OCLN, ODC1, ODF2L, OGFRL1, OLIG1, OTOG, OTOGL, OXGR1, PAFAH1B3, PALLD, PALM, PALMD, PALS1, PARD3, PATJ, PATZ1, PAX1, PAX9, PBX1, PCBD1, PCBP1, PCDH1, PCDH19, PCK1, PCP4L1, PDCD6, PDE11A, PDHA1, PDZRN3, PELI1, PERP, PFN2, PGAP2, PGAP6, PGLS, PHF6, PHGDH, PHYHD1, PIERCE1, PIGP, PIK3R1, PITPNA, PKP2, PKP3, PLCB1, PLCH1, PLD1, PLEC, PLEKHD1, PLLP, PLP2, PLPP3, PLXDC2, PLXNA2, PNKD, PNRC2, POMC, PON2, PPDPF, PPIC, PPL, PPP1CB, PPP1R9A, PPP2R2C, PRAP1, PRDX3, PRLR, PRR15, PRR36, PRRC2B, PRSS12, PRSS2, PRSS36, PRSS8, PSD3, PSENEN, PSME1, PTGR1, PTN, PTPN1, PTPRF, PTTG1IP, PXDNL, RAB11FIP1, RAB25, RAB38, RASAL2, RASEF, RASSF2, RBM47, RCC2, RDX, RELT, REPIN1, REV3L, RFC2, RFLNA, RGL3, RHOBTB3, RHOC, RHOV, RND2, RND3, RNPEP, RORB, RPL23A, RPP25L, RRP15, RTN3, RTN4, RTTN, RUNX1, S100A10, S100A16, S100A2, S100A8, S100A9, SAMD5, SAP18, SAT1, SCD5, SCGB2A1, SCN9A, SCPEP1, SCX, SDC4, SEMA3C, SEMA4B, SEPTIN6, SERBP1, SESN3, SFN, SGPL1, SGPP2, SH3BP5, SH3KBP1, SH3PXD2B, SH3RF3, SH3YL1, SHISA2, SIGIRR, SIPA1L2, SIX1, SLC12A7, SLC15A2, SLC16A11, SLC25A29, SLC25A39, SLC34A2, SLC38A1, SLC44A2, SLC46A1, SLC51A, SLFN13, SLFN5, SLPI, SMAGP, SMARCE1, SMIM5, SMTNL2, SNX29, SORBS2, SORL1, SOX9, SPATS2L, SPCS3, SPINK2, SPINT1, SPINT2, SPOCK1, SPON2, SPTAN1, SPTBN1, SSBP3, ST14, STAP2, STK24, STK26, STOX1, STRBP, STT3B, STXBP2, STXBP6, SUDS3, SYK, SYNM, TAC1, TACSTD2, TAGLN2, TAX1BP1, TCEA3, TCIM, TEAD1, TECR, TENT5C, TESC, TIMP2, TJP3, TLE2, TLE5, TM7SF2, TMBIM6, TMC4, TMED10, TMED3, TMEM100, TMEM141, TMEM163, TMEM179B, TMEM205, TMEM238, TMEM256, TMEM265, TMEM37, TMEM54, TMEM9, TMPRSS4, TMTC4, TNFRSF19, TNIK, TNNT1, TNNT3, TNRC6C, TNS3, TPD52, TRAF3IP2, TRDN, TRIM2, TSPAN1, TSPAN12, TSPAN14, TSPAN2, TSPAN6, TSTD1, TTC23, TTN, TUBB4B, TUSC3, UBL3, UBTD2, UCP2, UNC13B, UNC5D, UNC93A, UPK1B, UPK3BL1, UPK3BL2, URI1, USH1C, USP43, VAC14, VAMP8, VANGL1, VAT1, VDAC1, VEPH1, VGLL4, VIPR2, WBP1, WDR72, WFDC2, WNK2, WSB1, XBP1, XPNPEP1, XYLT1, YBX3, ZFHX3, ZFHX4, ZNF250, ZNF703, ZNF750, ZWINT

Column: 41467_2025_62523_MOESM11_ESM.xlsx-Fig_8c-f_Sup_Fig_11c-g-Unnamed_12
Genes (630): ABCA1, ABCA2, ABHD11, ABR, ABRACL, ACOT7, ACSS1, ACTL10, ADARB2, ADGRG1, ADGRG2, ADGRV1, ADK, AFDN, AGPAT2, AGR2, AIRE, AKAP1, ALAS1, ANKEF1, ANO9, ANXA6, AP1M2, APEX1, APMAP, APRT, ARHGEF19, ARL15, ARL4C, ARRDC4, ASAH1, ASCL1, ASRGL1, ASS1, ATOX1, ATP2C1, ATP6V0B, ATP6V0C, ATP6V1C2, ATP6V1G1, B3GNT8, B9D2, BCKDHA, BCL2L1, BCR, BICDL2, BIK, BLCAP, BMF, BMP3, BRD3, BRI3BP, BSCL2, BSG, BSPRY, BTG2, C11orf16, C11orf96, C18orf32, C1orf53, C20orf96, CADM1, CALCB, CALML3, CALML4, CALML5, CALY, CAMK2B, CAMK2N1, CBFA2T2, CCDC171, CCDC60, CCL19, CCNO, CCT2, CCT3, CCT5, CD81, CD9, CDC25B, CDH1, CDH18, CDH2, CDKN1A, CEBPB, CELSR1, CFAP36, CFD, CHD7, CHIC2, CHL1, CHLSN, CHMP2B, CHMP4B, CHMP4C, CHRNG, CHST1, CIMIP1, CKB, CLDN3, CLDN4, CLDN6, CLDN7, CLDN9, CLINT1, CLU, CMBL, CMIP, CMTM8, CNTNAP2, COBL, COL18A1, COL2A1, COX7A2, COX7C, CPNE2, CPS1, CPXM2, CRACDL, CRB3, CRIP1, CRIP2, CRYAB, CTBP1, CTXN1, CUTA, CXADR, CXCL1, CYB5A, CYB5R1, CYBA, CYTIP, CYYR1, DAPL1, DBNDD1, DCDC2, DDIT4, DDX11, DEGS2, DHRS7, DLG1, DLGAP1, DLGAP4, DLL3, DMKN, DMRT2, DNALI1, DOK6, DUSP26, DUSP8, DYNC1I1, DYNC2I1, DYNC2I2, DYNC2LI1, DYRK1B, E2F5, ECE1, EDF1, EEF1D, EEF1G, EFR3B, EHF, EIF4A1, EIF4A2, ELF3, EMC10, EMP2, ENC1, ENPP4, ENTPD8, EPB41L5, EPCAM, EPHX1, ERC1, ERFE, ERGIC3, ESPL1, ESPN, ESYT2, ETV6, EVL, EYA2, F11R, FAM124A, FAM149A, FAM53B, FBL, FBLN7, FBRSL1, FBXO32, FGFR3, FGFRL1, FHDC1, FKBP4, FMC1, FOXG1, FOXO6, FRY, FXYD6, GABARAP, GADD45G, GAL, GALNT6, GALNT9, GALR2, GALT, GFRA4, GGT6, GHRH, GPC1, GPC2, GRAMD4, GRB7, GREB1, GREP1, GRIK1, GSE1, GSN, GSTM3, GSTP1, GXYLT2, H3-3A, H3-3B, HAGH, HAPLN3, HDGF, HES6, HEY1, HEYL, HHATL, HINT1, HIP1R, HNRNPAB, HS3ST1, HSPA2, ICA1, ID1, ID2, IFT88, IGSF9, IKZF3, IL1B, INPP5A, INSM1, INSYN2A, IP6K2, IPO4, ISG20, ITGA6, KCNH2, KCNH3, KCNJ12, KCNMA1, KCNN1, KDM1A, KDM4B, KDM5B, KHDRBS3, KIF19, KIF3B, KIF9, KISS1R, KLF13, KLF3, KLF4, KLF5, KLHL1, KLHL14, KLHL23, KLHL35, KLK11, KLK12, KLK14, KRT18, KRT7, KRT8, KRT80, KRT85, LAPTM4B, LARGE2, LFNG, LGALS3BP, LLGL2, LMF2, LMO4, LRATD1, LRG1, LRRC26, LSM7, LSR, LTAP1, LYPD1, LZTS1, LZTS3, MACROH2A1, MAD2L2, MAFA, MAL, MAL2, MALL, MAP2, MAP9, MAPK15, MAPT, MARCHF5, MARCHF6, MARCKSL1, MARVELD2, MB, MCF2L, MED16, MED24, MEGF11, METRNL, MEX3A, MFSD6, MGST1, MIEN1, MIF, MISP, MKNK2, MLLT1, MORN2, MSANTD1, MSC, MSI2, MTA1, MTCH1, MTOR, MTSS1, MTURN, MUC15, MUC4, MXI1, MXRA5, MYCL, MYCN, MYH14, MYLK2, MYMK, MYO5B, NAALADL2, NACC2, NANOS1, NAPA, NBEA, NCKAP5, NCS1, NDUFA7, NDUFB4, NDUFC2, NEBL, NECAB2, NECAB3, NECTIN1, NEURL1, NEUROG1, NFE2L1, NFIX, NHERF1, NHERF2, NHP2, NICOL1, NKAIN4, NOTCH1, NPC2, NPPC, NPW, NPY, NR2F6, NRARP, NRCAM, NRTN, NRXN1, NTHL1, NUAK2, NUDT14, OAZ1, OCIAD2, OCLN, ODC1, OFD1, OGFRL1, OSBPL2, OTOG, OXCT1, P2RX2, PACSIN1, PATZ1, PAX9, PCBD1, PCBP1, PCBP4, PCCA, PCM1, PDCD6, PDE9A, PEPD, PET100, PFKFB2, PFKL, PFN2, PGGHG, PHACTR3, PHLDA1, PHLDB1, PHYHIP, PIERCE1, PIGP, PKP2, PLA2G2A, PLEKHA3, PLEKHA6, PLEKHB1, PLEKHG5, PLEKHG6, PLIN5, PLLP, PLP2, PLS1, PLXNA4, PMAIP1, PNMA6A, PNPLA2, POLD2, POMC, POR, POU5F1, PPDPF, PPIA, PPL, PPM1H, PRAP1, PRDX3, PRDX5, PRKD2, PRMT1, PROSER1, PROX1, PRR15, PRR15L, PRR36, PRRC2B, PRSS1, PRSS2, PRSS36, PTDSS2, PTN, PTPN1, PTPN3, PVALB, PWWP2B, QSOX2, RAB9A, RASD1, RASSF4, RASSF6, RBM38, RBM4, RBP1, RCN2, REPIN1, REV3L, REXO2, RGL3, RGS17, RHBDD2, RHOBTB3, RHPN1, RND3, RNF187, RNF44, RPAIN, RPL3, RPL36, RPL37A, RPL7A, RPLP0, RPN2, RPS3, RPS6KA6, RSPH1, RTCB, RUNX1, S100A16, S100A2, SACK1B, SAMHD1, SAP30, SARDH, SBK1, SCG5, SCGB2A1, SCNN1A, SCPEP1, SCX, SDK1, SEC11C, SEMA4B, SEMA4C, SH3BGRL3, SH3GL3, SH3TC1, SHISA9, SIGIRR, SIK2, SINHCAF, SIX1, SIX3, SLC12A7, SLC25A29, SLC25A4, SLC2A12, SLC33A2, SLC34A2, SLC38A8, SLC43A2, SLC44A4, SLC45A3, SLC7A5, SLCO3A1, SLFN5, SMIM22, SMTNL2, SNAI3, SNRPE, SNTG2, SNX29, SOCS1, SOX2, SOX4, SOX9, SPDEF, SPHKAP, SPINT1, SPINT2, SPIRE2, SPOCK1, SPON2, SPPL2B, SPTAN1, SPTBN2, SRP14, SRP9, SSR4, ST14, STEAP3, STK33, STK38L, STRBP, STX6, STXBP6, SULT2B1, SYF2, SYK, SYN3, SYNGR2, SYNGR4, SYTL5, TACC2, TBC1D22A, TBCA, TEAD1, TEAD2, TENT5C, TESC, TEX9, TFF3, TGIF1, TIMM8B, TJP3, TLE2, TLE6, TM7SF2, TMC4, TMED3, TMED8, TMEM123, TMEM134, TMEM147, TMEM169, TMEM184A, TMEM238, TMEM255B, TMEM61, TMPRSS4, TNFRSF11A, TOP1MT, TOX3, TPD52, TRAPPC6A, TRDN, TRNAU1AP, TSPAN1, TSPAN14, TSPAN17, TSPAN2, TSPAN3, TSTD1, TUBB4B, TXNRD1, UAP1, UBASH3B, UBB, UCP2, UNC5A, UNC93A, UQCC2, USH1C, USHBP1, VGLL4, VIPR2, VPS72, WBP1, WFDC2, WHRN, WNK2, WNT11, WRAP73, XRCC5, XYLT1, YWHAQ, ZACN, ZFAND6, ZKSCAN1, ZMIZ2, ZNF195, ZNF219, ZNF664, ZNF750
